Paper: PMC7891042
Gene lists read by software from the paper's tables and supplementary files (Rummagene). Names were converted to human gene symbols, whatever the organism studied; row order is not kept.

Column: fimmu-11-626049.nxml--TB_disease_expression
Caption: comprising CASP8, CD3E, CD8A, CD14, GBP5, GNLY, NLRP2, NOD2, TAGAP, TLR5, and TNF ( **Table 2A**)  Expression and regression coefficients for each biomarker of the identified 11-gene signatureIncreasedGBP5NOD2TLR5DecreasedCD3ECD8AGNLYNLRP2TAGAPTNF
Genes (9): CD3E CD8A GBP5 GNLY NLRP2 NOD2 TAGAP TLR5 TNF
